Paper: PMC12243863
Gene lists read by software from the paper's tables and supplementary files (Rummagene). Names were converted to human gene symbols, whatever the organism studied; row order is not kept.

Column: wjg-31-25-107478.nxml-Table_1-Gene_symbol
Genes (8): ACADVL, BATF, GAPDH, ICOS, LEPROTL1, MT-ND2, RBM3, SLC2A3
